Paper: PMC3639653
Gene lists read by software from the paper's tables and supplementary files (Rummagene). Names were converted to human gene symbols, whatever the organism studied; row order is not kept.

Column: cam40002-0144-sd3.xls-1-Supplementary_Table_3
Caption: Summary of the β-tubulin isotype
Genes (7): TUBB, TUBB1, TUBB2A, TUBB2B, TUBB3, TUBB4B, TUBB6

Column: cam40002-0144-sd2.xls-table_1-Supplementary_Table_2
Caption: The primers used for real-time RT-PCR
Genes (7): FN1, GAPDH, TUBB, TUBB1, TUBB2B, TUBB3, VIM
